Paper: PMC3334439
Source: Rummagene, which extracts columns of genes from supplementary tables. Genes are given as human symbols even where the study used another organism, and not in the table's order.

Column: v1.xml-Table_2-A_Both_genders; v1.xml-Table_3-Unnamed_0
Genes (7): GHRHR, KL, RAD23B, GHSR, WRN, IGF2R, POLB
